Gene lists read by software from the paper's tables and supplementary files (Rummagene). Names were converted to human gene symbols, whatever the organism studied; row order is not kept.

Genes (374): ABCA1 ABCG2 ADAM23 ADAMTSL4 AGFG2 AIF1L AKR1B10 AKR1B15 AKR1C1 ALDH3A1 ALDH7A1 ALDOC ALX4 ANPEP ANXA6 APOC1 ASB9 ASF1B ASIC1 ASPM ASS1 ATP1A3 AUNIP AURKA AURKB B4GALNT1 BCKDK BIN1 BIRC5 BRCA1 BTD BUB1 BUB1B C1QTNF6 C1R C1S C21orf58 C3 CA12 CA9 CACNG4 CACNG6 CACNG7 CAMKK1 CAT CCDC74A CCNB1 CCNB2 CCND3 CCNF CD14 CD68 CDC20 CDC25B CDC25C CDC42EP4 CDC45 CDC6 CDCA5 CDCA8 CDH1 CDKN3 CDT1 CENPA CENPF CENPM CEP55 CES1 CHAF1A CHAF1B CIDEC CIT CKAP2L CLDN2 CLSPN CLU CNN2 COL6A1 CPLX2 CRIP1 CRISPLD2 CRTAP CSAG1 CTDSPL CTSA CTSV CYP24A1 CYP2S1 CYP4F11 CYP4F12 CYP4F3 DBF4B DDC DDIT4 DEFB124 DHCR24 DLGAP5 DPEP1 DPYSL2 DSN1 E2F1 E2F2 ELANE ELF3 EMP2 EPHX1 ERGIC1 ERRFI1 ESPL1 EXO1 F2RL2 FADS2 FAH FANCD2 FANCG FBLN1 FCHO1 FHOD3 FKBP5 FKBP9 FLVCR2 FMR1NB FOXM1 FOXRED2 FPR1 G6PC3 G6PD GABRA5 GABRQ GALNT14 GASK1B GGT5 GINS2 GINS4 GLDC GNAI2 GPI GPX2 GRAMD1B GRN GSR GSTM4 GTSE1 GTSF1 GUCA2A H4C13 HAUS4 HHIPL2 HINT2 HJURP HMGB2 HPD HR HROB HSD11B1 HSD17B6 HSPA8 HTRA1 ID1 ID2 IDH2 IFITM1 IFITM2 IMPA2 IMPDH2 INCENP INHBE IP6K3 IQGAP3 ITGB3 ITGB4 ITGB5 KANK2 KAT2A KIF14 KIF15 KIF18B KIF22 KIF2C KIF4A KIFC1 KNSTRN KYAT1 LBP LFNG LGALS3BP LGMN LMNB1 LPCAT4 LRP1 LRRC20 LRRC45 LTBR LY6D LY6E MAGEB1 MAGED1 MALL MAN2B1 MAOA MAP2K6 MARVELD1 MCM10 MCM2 MCM3 MCM4 MCM5 MELK MKI67 MLXIPL MMP15 MND1 MSMB MT1E MT1X MYBL2 MYL9 NBEAL2 NCAPD2 NCAPG2 NCAPH NEK2 NEURL1B NID1 NIT2 NME1-NME2 NNMT NOL4L NOTCH3 NPTX1 NRBP2 NRSN1 NUSAP1 OLFML2A P2RX6 P2RY6 PADI2 PADI3 PAGE2B PAGE5 PBK PBX1 PCK2 PCLAF PCOLCE2 PDGFD PGD PIK3C2B PIR PLAU PLK1 PLOD1 POC1A PODXL2 POLA2 POLD1 POLE POLQ PPM1M PRAG1 PRC1 PRICKLE4 PRR11 PRTN3 PSRC1 PTDSS1 PTGDS PTGES PTGIR PTK7 PTPRJ RAB26 RAB3D RACGAP1 RAD51 RAD51AP1 RAP1GAP RASSF4 RECQL4 REN RFX5 RNASEH2A RNF157 RPSA2 RRM2 S100A4 S100P SACK1D SALL1 SAPCD2 SCARA3 SCARB1 SCG2 SCNN1A SDS SERPINA3 SERPINF1 SGO1 SH3BP2 SHCBP1 SIGMAR1 SKA1 SLC12A8 SLC16A13 SLC19A1 SLC29A3 SLC29A4 SLC37A4 SLC43A2 SLC44A2 SLC4A11 SLC6A6 SLC7A7 SLC8B1 SMIM24 SMO SNAI1 SNCG SPAG5 SPC24 SPINK4 SRPX SSX3 ST3GAL4 ST3GAL5 ST6GAL1 STMN1 STRA6 SULT1A1 SUSD2 SYT12 SYT3 TACC3 TBXAS1 TCF19 TCN2 TEDC2 TGM2 THEM6 THEMIS2 THSD7A TIMELESS TK1 TMEM109 TMEM139 TMT1A TNFRSF1A TNS3 TNS4 TOP2A TOX2 TPCN1 TPX2 TRAIP TRIOBP TRIP13 TROAP TSKU TTLL6 TTYH2 TUBB UBE2C UBE2L6 UBE2T UCP2 UNC93B1 VIPR1 VSIG10L VTN WDR62 ZBTB16 ZNF618 ZNF724 ZWINT
Column: pone.0158279.s006.xlsx-Up-regulated_genes-Table_S2_Up-regulated_genes_by_PGL_in_A549_cells; pone.0158279.s006.xlsx-Up-regulated_genes-Unnamed_1; pone.0158279.s006.xlsx-Up-regulated_genes-Unnamed_2
Caption: differentially expressed genes, of which 48.2% (365) were downregulated and 51.8% (393) were upregulated (**S2 Table**)  Up- and downregulated genes by PGL in A549 cells.(XLSX)  Click here for additional data file

Genes (348): AADAC AASDH AASDHPPT ABCC9 ABCE1 ABHD13 ABL2 ACSL4 ACTR6 AGL AGR2 ALOXE3 AMD1 AMMECR1 AMTN ANKRD12 AOC2 AOC3 APPBP2 ARF4 ARHGAP29 ARHGAP5 ARL5B ARL8B ARRDC4 ARTN ASCC3 ATP13A3 ATP6V1C1 ATP6V1D AZIN1 BAZ2B BBS10 BCAS2 BDP1 BEX2 BIRC2 BLOC1S2 BNIP2 C1QTNF12 C21orf91 C9orf72 CADM1 CALM2 CAPZA2 CATSPERG CCDC68 CCDC82 CCDC91 CCNH CD163L1 CD274 CD2AP CENPC CHD9 CHIC1 CHIC2 CHMP2B CHORDC1 CLDN1 CLDN9 CLGN CLK1 CLTB CMTR2 COG3 COL20A1 COL4A1 COL4A2 COPS2 CREB5 CRLS1 CTNNAL1 CWC22 DDX60L DENND4A DEPDC7 DHRS2 DHX36 DMXL1 DNAJB2 DNAJB4 DNAJB9 DNTTIP2 DPH3 DSC2 DYNC2H1 EDEM3 EEA1 EID2 EIF1AX EIF4E EIF5A2 ELOC ESCO1 ESF1 ETS1 FAM135A FAM209B FAM241A FBXO28 FER FGB FGF1 FGF2 FGF8 FLRT2 FNIP1 FNTA FOXN2 FRMD6 GADD45A GADD45B GAR1 GDF6 GFRA1 GGN GINM1 GLS GMFB GNA13 GOLGA4 GOLT1A GOLT1B GRIN2C GXYLT1 GZMM H1-2 H1-6 H3-3B H3-5 HAT1 HCFC2 HDAC9 HECTD2 HELQ HSPA4L HYCC2 IFT80 IL32 ISG20 JMJD1C KCNQ3 KIF5B KIFAP3 KIRREL3 KLHL28 KLHL4 KLK14 KLRC2 KLRC3 KSR2 LACTB2 LAMC2 LAMTOR3 LARP4 LCE1E LEMD3 LMCD1 LOC391322 LRRC66 LTA LTN1 LYSMD3 MAB21L3 MAF MAP9 MCTP1 MDM2 MED13 MIA MIX23 MKLN1 MMP14 MMP25 MOB3B MOSPD1 MPIG6B MRGPRD MRPL1 MTERF3 MXD1 N4BP2L2 NAA30 NAP1L2 NAV3 NEK7 NEMF NMD3 NPPB NR1D2 OCIAD2 OSBPL8 PAIP1 PAIP2 PAWR PCDH1 PCF11 PCNP PFKFB4 PIK3C2A PKN2 PLOD2 PLS1 POF1B POLK POMP PPIL4 PPP1CB PPP2R2A PPP2R3C PRICKLE2 PRKAA2 PRKAB2 PRKACB PRPF38B PRPF40A PSG4 PSMD12 PSPN PTBP2 PTGES3 PURB PUS7L RAB1A RALGAPA1 RANBP2 RANBP6 RAP1B RASA1 RASEF RB1 RBM7 RCHY1 REV3L RGMA RICTOR RIF1 RIMOC1 RIOK3 RLF RNF11 RRM2B SACS SAMD9 SBDS SCFD1 SCN9A SCOC SCYL2 SEC24D SEC61B SEC61G SELPLG SENP7 SERP1 SERPINB8 SF3B6 SGMS2 SIKE1 SIRT1 SLAMF7 SLC19A2 SLC36A4 SLC41A2 SLC6A13 SLC8A2 SLCO1B3 SMARCA5 SMARCAD1 SMC5 SNAPC1 SNRPG SOCS4 SRP9 SSR3 STARD13 STK38L STXBP3 SUB1 SUCO SULT1B1 SYNE1 SYT1 SYTL2 TAF13 TAF2 TAS2R10 TBC1D23 TBK1 TDG TFAM TFPI TGFBR1 TIGAR TM9SF3 TMED5 TMEM126A TMEM156 TMEM167A TMEM45A TNC TNFRSF12A TOMM70 TP53INP1 TRAM1 TRAPPC6B TRIAP1 TRIP11 TRPM7 TTC36 TXNIP TXNL1 UBA6 UBE2W UBLCP1 UBR3 UFM1 UHMK1 USP15 USP47 USP53 VBP1 VCPKMT VGLL3 VPS13C WASHC4 XRN1 ZBTB41 ZBTB6 ZDBF2 ZFYVE16 ZMYM1 ZMYM2 ZMYM5 ZNF267 ZNF292 ZNF432 ZNF461 ZNF622 ZNF638 ZNF711 ZNF765 ZNF770 ZNF791 ZNF800 ZNF845 ZUP1
Column: pone.0158279.s006.xlsx-Down-regulated_genes-Table_S2_Down-regulated_genes_by_PGL_in_A549_cells; pone.0158279.s006.xlsx-Down-regulated_genes-Unnamed_1; pone.0158279.s006.xlsx-Down-regulated_genes-Unnamed_2

Genes (11): ASIC4 BIRC2 BNIP3 CCND2 CCNH GAPDH MCM5 MDM2 PRKACB RB1 TNFRSF1A
Column: pone.0158279.s009.xlsx-qPCR_primer-Table_S5_Primer_sequences_for_RT-qPCR
Caption: China according to the manufacturer’s protocol. The primer sequences were used for real-time PCR (**S5 Table**)  Primer sequences for RT-qPCR.(XLSX)  Click here for additional data file

Paper: PMC4927116
